Paper: PMC13662219
Source: Rummagene, which extracts columns of genes from supplementary tables. Genes are given as human symbols even where the study used another organism, and not in the table's order.

Column: v1.xml-Table_1-Gene
Genes (10): FBXL13, HHLA2, SCIMP, VEGFC, EGR1, CLDN20, CSNK1D, COBL, IGSF6, WLS

Column: supplementary_materials_bbag557(1).docx-6-Gene_symbol
Genes (9): FBXL13, GTSE1, ASB2, DNAAF11, TRPC3, WLS, TENM1, IGSF6, CREB5
